Paper: PMC6097487
Source: Rummagene, which extracts columns of genes from supplementary tables. Genes are given as human symbols even where the study used another organism, and not in the table's order.

Column: ijbsv14p1361.nxml--Genes_2
Caption: genes in IFLMN with the highest degree, betweenness, or closeness were listed in Table **4**  The 10 top genes with highest degrees, betweenness, and closenessNONHSAT083203.2NONHSAT212577.1NONHSAT035952.2NONHSAT193031.1PAPOLACD44PIGRSCRG1EPHB1SLC25A24
Genes (6): CD44, EPHB1, PAPOLA, PIGR, SCRG1, SLC25A24
